Paper: PMC9724676
Gene lists read by software from the paper's tables and supplementary files (Rummagene). Names were converted to human gene symbols, whatever the organism studied; row order is not kept.

Column: EMBR-23-e54978-s001.xlsx-LETM1_Tandem_AP-Gene_symbol
Caption: LETM1 interactome using TAP‐ and AP‐MS from both whole cells and isolated mitochondria (Dataset **EV1**)  Dataset EV1  Click here for additional data file
Genes (157): ACTB, ALAD, ALDOA, ALDOC, ATAD3B, ATP1A1, ATP2A2, ATP5F1A, CAD, CASKIN1, CPVL, CYP2B6, DCD, DDB1, DMD, DNAJB11, DNAJC11, DOCK2, DYNLL1, EEF1A1, EIF3I, EMD, ENO1, EWSR1, FAU, FBL, FLNA, FTH1, FUS, GFAP, GHITM, GRN, H1-10, H1-4, H2AC20, H2BC12, HACD3, HAX1, HNRNPA2B1, HNRNPR, HNRNPU, HRNR, HSP90AA1, HSP90B1, HSPA1A, HSPA1L, HSPA2, HSPA5, HSPA6, HSPA8, HSPA9, HSPD1, IRS4, LETM1, MLKL, MOSPD2, MYH10, MYH9, MYL6, NEFH, NONO, PHB1, PHB2, PHF14, PITRM1, PKM, PMPCA, PMPCB, PNMA1, PNMA2, PRDX4, PRKDC, PRSS1, PRSS3, PSMA1, PSMA3, PSMA6, PSMA7, PSMB1, PSMB5, PSMB6, PSMC2, PSMD12, PSMD13, PSMD14, PSMD2, PSMD6, ROCK2, RPL17, RPL22, RPL23, RPL23A, RPL26, RPL27, RPL27A, RPL31, RPL32, RPL35, RPL37A, RPL38, RPLP2, RPS11, RPS13, RPS14, RPS16, RPS17, RPS18, RPS19, RPS2, RPS23, RPS24, RPS25, RPS26, RPS27, RPS29, RPS3, RPS3A, RPS4X, S100A8, S100A9, SEMG1, SFPQ, SHCBP1L, SHMT2, SLC25A3, SLC25A5, SLC25A6, SLC39A14, SMARCE1, SNRPD3, SPTBN1, SYNE2, TBC1D4, TBR1, TIMM13, TIMM50, TIMM8B, TPM3, TPP1, TUBA1A, TUBA1B, TUBA4A, TUBA4B, TUBB, TUBB2A, TUBB2B, TUBB3, TUBB4B, TUBB6, TXN, UBB, VCP, VIM, WDR6, XPO7, YWHAE, YWHAG

Column: EMBR-23-e54978-s001.xlsx-MCU_Single_AP-Gene_symbol
Caption: LETM1 interactome using TAP‐ and AP‐MS from both whole cells and isolated mitochondria (Dataset **EV1**)  Dataset EV1  Click here for additional data file
Genes (1180): AARS1, AARS2, ABCE1, ABCF1, ABCF2, ACAA2, ACADM, ACAT1, ACAT2, ACLY, ACO2, ACOT7, ACP1, ACSL3, ACTB, ACTBL2, ACTC1, ACTG1, ACTN1, ACTN2, ACTN4, ACTR1A, ACTR2, ACTR3, ADD1, ADD3, ADH5, ADRM1, ADSS2, AHCY, AHSG, AIF1L, AIFM1, AIMP2, AK2, AKR1B1, ALDH18A1, ALDH2, ALDH3A2, ALDH4A1, ALDH7A1, ALDH9A1, ALDOA, ALDOC, ALYREF, ANKEF1, ANP32A, ANP32B, ANP32E, ANXA11, ANXA2, ANXA5, AP1G1, AP2A1, AP2B1, AP2M1, APEX1, API5, APMAP, APRT, ARCN1, ARF1, ARF3, ARF4, ARG1, ARHGDIA, ARID1A, ARL1, ARL6IP4, ARPC2, ARPC3, ARPC4, ARPC5, ARPP19, ASNS, ASS1, ATAD3A, ATIC, ATP12A, ATP1A1, ATP1B3, ATP2A2, ATP2B1, ATP5F1A, ATP5F1B, ATP5F1C, ATP5F1D, ATP5IF1, ATP5ME, ATP5MF, ATP5MG, ATP5MK, ATP5PB, ATP5PD, ATP5PF, ATP5PO, ATP6V1B2, ATXN2L, B2M, BAG2, BASP1, BCAP31, BCLAF1, BLVRB, BOLA2B, BRD2, BRD3, BRI3BP, BSG, BTF3, BUB3, BUD31, BYSL, BZW1, C1QBP, C1orf35, CA2, CACYBP, CAD, CALD1, CALM2, CALML5, CALR, CALU, CAND1, CANX, CAP1, CAPRIN1, CAPZA1, CAPZA2, CAPZB, CARS2, CASP14, CBR1, CBX3, CCAR2, CCDC124, CCT2, CCT3, CCT4, CCT5, CCT6A, CCT7, CCT8, CD59, CDC42, CDC5L, CDK1, CEP170, CFL1, CFL2, CHCHD2, CHCHD3, CHD3, CHD4, CHMP4B, CHTOP, CIRBP, CISD1, CKAP4, CKB, CKMT1B, CLIC1, CLINT1, CLTA, CLTB, CLTC, CMPK1, CNBP, CNN2, CNN3, CNP, CNPY2, COA6, COMT, COMTD1, COPA, COPB1, COPB2, COPG1, COPS2, COPS4, COPS7B, CORO1C, COX17, COX4I1, COX5A, COX5B, COX6B1, COXFA4, CPSF6, CPVL, CRYZ, CS, CSE1L, CSNK2B, CSRP2, CSTB, CSTF3, CTNNA1, CTPS1, CTTN, CYB5R3, CYFIP1, DAD1, DARS1, DAZAP1, DBN1, DBNL, DBT, DCD, DCTN1, DCTN2, DCTPP1, DCXR, DDB1, DDOST, DDT, DDX1, DDX17, DDX18, DDX21, DDX39A, DDX39B, DDX3X, DDX3Y, DDX42, DDX46, DDX5, DDX50, DDX6, DEK, DENR, DHX15, DHX9, DIABLO, DLAT, DLD, DLST, DNAJA1, DNAJA2, DNAJB11, DNAJC7, DNM2, DNMT1, DNPH1, DOCK7, DPY30, DPYSL3, DSG1, DSP, DSTN, DTD1, DUT, DYNC1H1, DYNC1I2, DYNLL1, DYNLRB1, EBPL, ECH1, ECHS1, ECI1, EDF1, EEF1A1, EEF1A2, EEF1B2, EEF1D, EEF1E1, EEF1G, EEF2, EFHD1, EFHD2, EFTUD2, EIF1AX, EIF1AY, EIF2S1, EIF2S2, EIF2S3, EIF3A, EIF3B, EIF3C, EIF3CL, EIF3D, EIF3F, EIF3G, EIF3H, EIF3I, EIF3J, EIF3K, EIF3L, EIF3M, EIF4A1, EIF4A2, EIF4A3, EIF4B, EIF4G1, EIF4H, EIF5, EIF5A, EIF5B, ELAVL1, ELOB, ELOC, ELP1, EMC8, EMD, ENAH, ENO1, ENO2, ENO3, ENSA, EPB41L2, EPB41L3, EPPK1, EPRS1, ERH, ERLIN1, ERLIN2, ERO1A, ERP29, ERP44, ESD, ESYT1, ETF1, ETFA, ETFB, EWSR1, EXOSC6, EZR, FABP5, FAM3C, FARSA, FARSB, FASN, FBL, FDPS, FEN1, FH, FHL1, FKBP1A, FKBP2, FKBP3, FKBP4, FKBP8, FLG2, FLNA, FLNB, FLNC, FLOT1, FSCN1, FUBP1, FUS, FYN, G3BP1, GANAB, GAPDH, GART, GATD3, GCN1, GCSH, GDI1, GDI2, GFAP, GLO1, GLOD4, GLRX3, GLUD1, GMPS, GNAI3, GNB1, GNB2, GNG12, GNPDA1, GOLGA4, GOT2, GPI, GPN1, GRB2, GRN, GRPEL1, GSN, GSR, GSTO1, GSTP1, GTF2I, GTF3C4, H1-10, H1-2, H1-3, H2AC12, H2AC14, H2AC17, H2AC18, H2AC20, H2AC25, H2AC4, H2AC6, H2AC7, H2AJ, H2AZ1, H2AZ2, H2BC12, H2BC13, H2BC14, H2BC15, H2BC18, H2BC5, H2BC9, H4C11, HACD3, HACL2, HADHA, HARS1, HDAC1, HDAC2, HDDC2, HDGF, HDLBP, HEXA, HEXB, HIBADH, HINT1, HK1, HLA-A, HM13, HMGB1, HMGB2, HMGB3, HMGCS1, HMGN1, HMGN2, HNRNPA0, HNRNPA1, HNRNPA2B1, HNRNPA3, HNRNPAB, HNRNPC, HNRNPD, HNRNPDL, HNRNPF, HNRNPH1, HNRNPH2, HNRNPH3, HNRNPK, HNRNPL, HNRNPM, HNRNPR, HNRNPU, HP1BP3, HPRT1, HRNR, HSD17B10, HSD17B12, HSD17B4, HSP90AA1, HSP90AB1, HSP90B1, HSPA1A, HSPA1B, HSPA1L, HSPA2, HSPA4, HSPA4L, HSPA5, HSPA6, HSPA8, HSPA9, HSPD1, HSPE1, HSPH1, HTATSF1, HUWE1, HYOU1, IARS1, IARS2, ICMT, IDH1, IDH2, IDH3A, IGF2BP1, ILF2, ILF3, IMMT, IMPDH2, INF2, IPO5, IPO7, IPO9, IQGAP1, IQGAP2, IRS4, IVD, JUP, KARS1, KCTD12, KHDRBS1, KHSRP, KIF5A, KIF5B, KIF5C, KPNA1, KPNA2, KPNA5, KPNA6, KPNB1, KTN1, LARP1, LARS1, LBR, LCK, LCP1, LDHA, LDHAL6B, LDHB, LETM1, LGALS3BP, LIMA1, LMAN2, LONP1, LPCAT1, LRPPRC, LRRC59, LRRFIP1, LSM2, LSM8, LSR, LTA4H, LUC7L2, LYAR, LYZ, M6PR, MAGED2, MAGOH, MAGOHB, MANBAL, MANF, MAP1B, MAP4, MAPRE1, MARCKS, MARCKSL1, MATR3, MAZ, MCCC1, MCCC2, MCM2, MCM3, MCM4, MCM5, MCM6, MCM7, MCU, MCUB, MDC1, MDH1, MDH2, ME2, METAP2, MIF, MKI67, MLEC, MMAB, MOGS, MRPL10, MRPL12, MRPL30, MRPL9, MRPS6, MRPS7, MSH6, MSN, MT1E, MT1G, MT1M, MT1X, MT2A, MTA1, MTDH, MTHFD1, MTPN, MTREX, MTX2, MXRA7, MYBBP1A, MYDGF, MYH10, MYH11, MYH14, MYH7B, MYH9, MYL1, MYL12A, MYL12B, MYL3, MYL6, MYL6B, MYO18A, MYO19, MYO1B, MYO1C, MYO1D, MYO1E, MYO5A, MYO6, NAA15, NACA, NAE1, NANS, NAP1L1, NAP1L4, NARS1, NASP, NAXE, NCAPG, NCOR1, NDUFA5, NEDD8, NEFH, NIPSNAP1, NLE1, NME1, NME2, NMT1, NNT, NOLC1, NOMO1, NOMO2, NOMO3, NONO, NOP2, NPC2, NPEPPS, NPM1, NSUN2, NUCKS1, NUCLEOLIN, NUDC, NUDT21, NUDT5, NUP155, OAT, OGDH, OLA1, ORC4, OSTC, OTUB1, OXCT1, P4HB, PA2G4, PABPC1, PABPC3, PABPC4, PAFAH1B2, PAFAH1B3, PAICS, PARK7, PARP1, PAWR, PC, PCBP1, PCBP2, PCCA, PCCB, PCMT1, PCNA, PCNP, PDAP1, PDCD4, PDCD5, PDCD6, PDCD6IP, PDHA1, PDHB, PDIA3, PDIA4, PDIA6, PDLIM1, PEBP1, PEPD, PFAS, PFDN2, PFDN5, PFKL, PFKP, PFN1, PGAM1, PGAM4, PGAM5, PGD, PGK1, PGLS, PGM1, PGM3, PGRMC1, PGRMC2, PHB1, PHB2, PHF5A, PHGDH, PIN4, PIP, PKLR, PKM, PLEC, PLOD1, PLP2, PLS3, PMPCA, PMPCB, PNP, POLDIP3, POLR2H, PON2, POTEE, POTEF, POTEJ, PPA1, PPIA, PPIB, PPIF, PPM1G, PPP1CB, PPP1CC, PPP1R12A, PPP2CA, PPP2CB, PPP2R1A, PPP2R2C, PPP5C, PRDX1, PRDX2, PRDX3, PRDX5, PRDX6, PRKCSH, PRKDC, PRMT1, PRMT5, PRPF19, PRPF8, PRPS1, PRPS1L1, PRRC2A, PSAP, PSAT1, PSIP1, PSMA1, PSMA2, PSMA3, PSMA4, PSMA5, PSMA6, PSMA7, PSMA8, PSMB1, PSMB2, PSMB3, PSMB4, PSMB5, PSMB6, PSMB7, PSMC1, PSMC2, PSMC4, PSMC5, PSMD1, PSMD11, PSMD12, PSMD13, PSMD14, PSMD2, PSMD3, PSMD4, PSMD6, PSMD7, PSME1, PSPC1, PTBP1, PTGES3, PTMA, PTMS, PYCR2, PYM1, RAB10, RAB11A, RAB11B, RAB15, RAB1A, RAB1B, RAB21, RAB2A, RAB35, RAB3D, RAB5C, RAB7A, RAB8A, RAC1, RACK1, RAD23B, RAE1, RAN, RANBP1, RANBP2, RANGAP1, RAP1B, RARS1, RBBP4, RBBP7, RBM14, RBM39, RBM4, RBM42, RBM8A, RBMX, RCC1, RCC2, RCN1, RCN2, RDX, REPIN1, RFC3, RHOA, RHOB, RNH1, ROMO1, ROS1, RPL10, RPL10A, RPL11, RPL12, RPL13, RPL13A, RPL14, RPL15, RPL17, RPL18, RPL18A, RPL19, RPL21, RPL22, RPL23, RPL23A, RPL24, RPL26, RPL27, RPL27A, RPL28, RPL29, RPL3, RPL30, RPL31, RPL32, RPL34, RPL35, RPL35A, RPL36A, RPL37A, RPL4, RPL5, RPL6, RPL7, RPL7A, RPL8, RPL9, RPLP0, RPLP1, RPLP2, RPN1, RPN2, RPS10, RPS11, RPS12, RPS13, RPS14, RPS15, RPS16, RPS17, RPS18, RPS19, RPS2, RPS20, RPS21, RPS23, RPS24, RPS25, RPS26, RPS27, RPS27A, RPS27L, RPS28, RPS29, RPS3, RPS3A, RPS4X, RPS5, RPS6, RPS7, RPS8, RPS9, RPSA, RRM1, RRP1B, RSL1D1, RTCB, RTN4, RTRAF, RUVBL1, RUVBL2, RYR2, S100A11, S100A8, S100A9, SAE1, SAFB, SAR1A, SARNP, SART1, SCAMP1, SCAMP3, SCP2, SDF2L1, SDHA, SDHB, SEC22B, SEC23A, SEC31A, SEC61A1, SEC61A2, SEC61B, SEC63, SEPTIN11, SEPTIN7, SERBP1, SERPINB12, SERPINH1, SET, SF1, SF3A1, SF3A2, SF3A3, SF3B1, SF3B2, SF3B3, SF3B4, SF3B5, SFPQ, SFXN1, SFXN3, SGTA, SH3BGRL3, SHMT1, SHMT2, SHROOM3, SKIC8, SKP1, SLC12A2, SLC16A1, SLC1A5, SLC25A1, SLC25A3, SLC25A4, SLC25A5, SLC25A6, SLC3A2, SLIRP, SMARCC1, SMARCC2, SMARCD2, SMARCE1, SMC1A, SMC2, SMC3, SMC4, SMDT1, SMN1, SMU1, SNCA, SND1, SNRNP200, SNRNP70, SNRPA, SNRPA1, SNRPB, SNRPB2, SNRPC, SNRPD1, SNRPD2, SNRPD3, SNRPE, SNRPF, SNRPG, SNRPN, SNU13, SNX2, SNX5, SNX6, SOD1, SORD, SPAG9, SPRR1A, SPRR1B, SPRR2E, SPTAN1, SPTBN1, SPTBN2, SRI, SRP14, SRP19, SRP68, SRP72, SRP9, SRPRA, SRRM2, SRRT, SRSF1, SRSF2, SRSF3, SRSF4, SRSF5, SRSF6, SRSF7, SRSF9, SSB, SSBP1, SSR4, SSRP1, ST13, STIP1, STMN1, STMN2, STOML2, STRAP, STT3A, STT3B, STUB1, STX16, STX7, SUB1, SUCLA2, SUCLG1, SUMO1, SUMO2, SUPT5H, SVIL, SYNCRIP, SYNE1, SYNGR2, TAGLN2, TALDO1, TARDBP, TARS1, TBCA, TBCB, TCEA1, TCEA2, TCOF1, TCP1, TECR, TFRC, THRAP3, TIMM13, TIMM44, TIMM50, TIMM8B, TKT, TLN1, TLN2, TMED10, TMEM109, TMOD2, TMOD3, TMPO, TMX1, TOMM20, TOP1, TOP2A, TOR1AIP1, TPD52, TPD52L2, TPI1, TPM1, TPM2, TPM3, TPM4, TPP2, TPR, TPT1, TRA2B, TRAP1, TRIM28, TRPC1, TSFM, TSLIG3B, TSN, TSNAX, TUBA1A, TUBA1B, TUBA1C, TUBA4B, TUBA8, TUBAL3, TUBB, TUBB2B, TUBB3, TUBB4A, TUBB4B, TUBB6, TUBB8, TUFM, TWF1, TXN, TXNDC12, TXNDC17, TXNDC5, TXNL1, TXNRD2, U2AF1, U2AF2, UBA1, UBA2, UBA52, UBAP2L, UBE2D2, UBE2D3, UBE2L3, UBE2M, UBE2N, UBE2NL, UBE2V1, UBE2V2, UCHL1, UFL1, UGGT1, UNC45A, UQCRB, UQCRC1, UQCRC2, UQCRFS1, UQCRH, USP14, USP5, USP9Y, VAPA, VAPB, VARS1, VAT1, VBP1, VCL, VCP, VDAC1, VDAC2, VDAC3, VIM, VPS35, WDR77, WTAP, XPNPEP3, XPO1, XPO7, XRCC1, XRCC5, XRCC6, XRN2, YARS1, YBX1, YBX3, YES1, YTHDF2, YWHAB, YWHAE, YWHAG, YWHAH, YWHAQ, YWHAZ, ZC3HAV1, ZMPSTE24, ZNF207, ZNF428, ZNF619, ZRANB2

Column: EMBR-23-e54978-s001.xlsx-LETM1_Single_AP-Gene_symbol
Caption: LETM1 interactome using TAP‐ and AP‐MS from both whole cells and isolated mitochondria (Dataset **EV1**)  Dataset EV1  Click here for additional data file
Genes (150): ACACA, ACSL3, ACTB, AGK, AIFM1, ATAD3A, ATP1A1, ATP2A2, ATP5F1A, ATP5F1B, ATP5F1C, ATP5MG, ATP5MK, ATP5PB, ATP5PD, ATP5PO, ATXN2L, BASP1, C1QBP, CKAP4, CLPB, COX17, COXFA4, CPVL, CTSD, DBT, DCD, DDX5, DLST, DNAJC11, DSC1, DSG1, DSP, DST, ECH1, EEF1A1, FABP5, FLG, FLG2, GAPDH, GFAP, GHITM, GLUD1, GRN, GRPEL1, HACD3, HNRNPU, HRNR, HSD17B10, HSD17B12, HSDL1, HSPA1A, HSPA1L, HSPA5, HSPA6, HSPA8, HSPA9, HSPD1, IMMT, IRS4, JUP, LETM1, LRPPRC, LRRC59, MCCC1, MCCC2, MOGS, MOSPD2, MRPS14, MRPS15, MRPS18B, MRPS34, MRPS35, MRPS9, NCCRP1, NEFH, NIPSNAP1, NIPSNAP2, PC, PCCA, PCCB, PGAM5, PHB1, PHB2, PKP1, PMPCB, PRDX1, PRDX3, PRSS1, PRSS3, PYCR2, RALGAPA2, RPL12, RPL14, RPL15, RPL18, RPL19, RPL23A, RPL27A, RPL29, RPL3, RPL30, RPL31, RPL32, RPL35, RPL4, RPL8, RPLP0, RPLP2, RPN1, RPS11, RPS14, RPS18, RPS20, RPS23, RPS29, RPS3, RPS4X, RPS5, RPS6, RPS8, S100A8, SEC62, SLC25A1, SLC25A11, SLC25A3, SLC25A5, SLC25A6, SLC39A14, SNAP23, SPRR1B, SPRR2E, TBK1, TECR, TIMM13, TIMM50, TOMM20, TOMM40, TRABD, TUBA1B, TUBB, TUFM, TXN, UBB, UQCRC2, VDAC1, VDAC2, VIM, YBX1, YME1L1
